Paper: PMC6463569
Gene lists read by software from the paper's tables and supplementary files (Rummagene). Names were converted to human gene symbols, whatever the organism studied; row order is not kept.

Column: JO2019-6754040.nxml--TF
Genes (7): AR, FOXK2, GLI1, PDX1, PPARA, TCF4, TP53
